Paper: PMC7131892 (part 174 of 222)
Gene lists read by software from the paper's tables and supplementary files (Rummagene). Names were converted to human gene symbols, whatever the organism studied; row order is not kept.

Column: NIHMS1554664-supplement-Sup_DataSet_6.xlsx-GO_Neuron_ADHD-Unnamed_49
Genes (132): ABCA4, ABHD17A, ABL1, ABL2, ACTR2, ADARB1, ADD1, ADSS1, ANGEL2, APOBEC1, ARHGEF1, ASTN1, CALB1, CBL, CCDC88A, CCND1, CDC7, CEACAM6, CEP152, CHMP5, CHRM2, CHRNB2, CIB1, COL7A1, COL8A1, CSGALNACT2, CSNK1D, CX3CR1, DBNL, DICER1, DNAJA1, DRD2, DYNC2I2, DYNLL2, EMC1, EPHB1, EQTN, ESR1, EVC, EYA4, FCGR1A, FGFR1, FKTN, FMOD, FOXA2, FRAS1, GCG, GOLGA7, GRIK5, GSTM2, HAX1, HCN3, HIRA, HSP90AA1, HSP90AB1, IFT27, IGF1R, INS, INTS14, ITPR1, KAT6B, KIFAP3, KLHL32, LARGE2, LFNG, LMOD2, LRP1, MAPT, MBIP, MCRS1, MDFIC, MDGA2, MME, MYO1D, NHERF1, NIPAL1, NR2E1, NRP1, NTSR1, OPN4, OR5K4, PAX8, PCDHB10, PCDHB8, PIAS2, PIGU, PIK3C3, PPM1F, PPP1CC, PRKAA1, PRKCD, PTN, PTPRQ, RAE1, RBM28, RHOQ, RND2, RNF168, ROR1, RPE65, RPLP0, S100A1, SACK1E, SAV1, SETD6, SIN3A, SLC24A1, SLC2A4RG, SLC9A2, SNF8, SSTR2, SULF1, TARBP2, TES, TESC, TEX10, TGFA, THBS1, TMOD3, TNFAIP3, TPCN1, TRHDE, TULP3, TXNL4A, U2AF1L4, UBAP2L, UCMA, UTRN, WAC, WDR47, WNK4, WNT1

Column: NIHMS1554664-supplement-Sup_DataSet_6.xlsx-GO_Neuron_ADHD-Unnamed_50
Genes (126): ABL1, ABLIM1, ADGRL3, ADK, AFAP1L2, AICDA, AMBP, ANK3, APOD, ARFGAP1, BAG5, BBS4, BCL2, BRPF1, C1QTNF2, CACNA1A, CASS4, CATSPER4, CDC25B, CHD3, CHRM4, CLCN3, CLTC, COL21A1, CRK, DBNL, DCP2, DNM1, EEA1, ELOVL4, EMC6, FGF6, FRMD6, FUT9, FZD1, GLI1, GLRA1, GSK3A, GZF1, H1-7, HMGXB4, HOXA5, HP, HSP90AB1, HSPD1, IDE, IGF2R, IGSF22, ITCH, ITGA8, ITGAV, KCNJ3, KIF21B, LEF1, LIF, LSM5, MACO1, MAPK1, MAPT, MED1, MEF2C, MFSD2A, MLH1, MYL3, MYO9B, NABP2, NAPB, NBN, NCOR1, NIN, NLK, NOX4, NR2E1, NTRK3, NUP35, OR5T1, OR8A1, OVOL2, P2RX7, PABPC1L, PAX1, PCDHB10, PCDHB14, PCM1, PGAP2, PHF24, PIK3R2, PIN1, PLCL1, PLOD3, POLR2D, PPARA, PPT1, PRDM9, PTGS2, RAB5A, RANBP6, RAPGEF3, RDX, SART1, SBF1, SERPINC1, SFRP1, SFTPA1, SIK1, SLC8A2, SLC9B1, SNAP23, SNCA, SNRPF, SPOCK1, SRI, SVIP, TCP1, TIAM1, TP63, TTLL13, UBE2K, UBXN1, UST, UVRAG, VEGFA, VHL, VPS11, VTI1A, ZW10

Column: NIHMS1554664-supplement-Sup_DataSet_6.xlsx-GO_Neuron_ADHD-Unnamed_51
Genes (126): ADGRB2, AEBP1, AGO3, AHCYL2, AKAP6, AKT1, APOA4, APP, ARIH1, ASAP3, ATP2A3, BIRC5, BMP2, CATSPER4, CAV2, CBX7, CCDC181, CDC14A, CDC5L, CELSR2, CEP89, CHMP4B, CLDN19, COL2A1, CPEB3, CR1, DAB2, DAB2IP, DBN1, DNM1L, DNMT3L, DRD3, EEF2K, EFNA4, EIF5, EMC4, ERCC2, EZR, FGF1, FOXH1, FURIN, GJA1, GNAS, GRIK5, GRK3, GSK3B, GUCA1B, HDAC2, HDAC3, IRF1, ITCH, LHX2, LSM10, MAGI2, MAPK1, MT3, MYL11, MYLK3, MYO9B, NCK1, NLE1, NRG4, OPN5, OPRD1, OR56A1, OR5T2, OR8D1, OVOL2, PCDHB12, PDE10A, PER2, PIGF, PIK3R1, PKD2, PLA2G15, PLCE1, PMAIP1, PODXL, POFUT3, POLR2K, POMZP3, PRKCD, PTK2, PTK7, PTPRC, RANBP1, RAPGEF1, RHEB, RNF113B, ROBO1, RORC, RPL37, RPS6KA1, SERPIND1, SERPINH1, SIX3, SLC39A10, SLC46A1, SLC8B1, SLC9B2, SMARCA4, SMCHD1, SNCA, SOCS2, SPAG5, SPIDR, STATH, SVIP, SYT5, SYVN1, TAB1, TAF6L, TNFRSF11A, TPM1, TTLL3, TUBB4A, TULP3, UBQLN1, UVRAG, VANGL2, VPS28, WFIKKN1, WFIKKN2, WNT5B, XRCC5, XXYLT1

Column: NIHMS1554664-supplement-Sup_DataSet_6.xlsx-GO_Neuron_ADHD-Unnamed_52
Genes (122): ABI2, ABL1, ACTA1, AK4, AKAP8, ALKBH1, ATF4, ATG10, AURKA, AUTS2, BAG4, BBS9, BPIFB1, C1QC, CACNB2, CARD10, CATSPER3, CAV1, CDC6, CDH15, CDK5, CDKN3, CELF1, CHRM2, CNN3, CPB2, CSTA, CTCF, DCLK2, DDRGK1, DERL3, DHX40, DKK1, DNM1L, DRD1, DRD2, DTX3L, E2F7, ELL3, EMC8, ERBB4, FAM20C, FXYD3, FYB1, GATC, GFPT1, GLI2, GNB1, GOLGB1, GOLPH3, GRIA1, GRK4, HCN1, HILPDA, HOMER1, HOXA9, IFNAR1, KALRN, LGI1, LMO4, MAPK14, MEGF9, MTF2, MYO18A, NAA15, NCAN, NME4, NOP10, OPN4, OR5AC2, PDE8B, PEX19, PHLDB2, PIK3CA, PLEKHM1, POU6F2, PPP3CA, PRKAA1, PRKCE, PRPH2, RAB11A, RAB17, RABL2B, RALB, RASA1, RBM15, RDX, RPL11, RPL6, RPS2, RYR3, SACK1D, SLC23A2, SLC6A3, SMAD4, SMAP2, SMO, SORBS1, SPOCK1, SRC, SRP54, STK11, STXBP2, TACR2, TBC1D10A, TCAP, TENM2, TGFBR1, TICAM1, TRIM59, TRIM66, TRIOBP, TRPV1, UBE2D4, UNC13A, VANGL2, VPS29, VRK1, WNT5A, YKT6, YWHAH, ZNF217

Column: NIHMS1554664-supplement-Sup_DataSet_6.xlsx-GO_Neuron_ADHD-Unnamed_53
Genes (122): ACTN4, ALDH1A2, AMBP, ANK2, ANKS1B, ARSB, ASIC2, AURKA, BRMS1L, CACNA2D1, CALB1, CAPN3, CATSPER2, CDC23, CDH2, CEP250, CHRM5, CPSF7, CYLD, DDX5, DNAI1, DPYS, DRD3, DUSP3, EDN1, EEF2, EGFR, FCN2, FES, FFAR2, FGD4, FGF12, FGF4, FLRT3, FZR1, G6PC1, GABPA, GDF7, GMPS, GNAI2, GOLT1A, GREM1, GRM6, HGSNAT, HOXD11, HOXD13, HSP90AA1, IDH1, IGFBP4, IGSF22, IL22RA1, IL4R, KATNAL1, KDM4C, KEAP1, KIF14, LHX3, MAPK1, MDFI, MDM2, MKKS, MOK, MYO5A, NECTIN2, NES, NMT2, NRIP1, NRP1, NTRK1, NUP58, OR11L1, OR5T1, PCK2, PDGFB, PEX13, PGA5, PHF21A, PHF24, PICK1, PIK3R1, PIWIL2, PKIG, POLR2C, PPM1A, PRDM16, PRKAG2, PXDN, PXN, RAB4A, RAB5B, RPLP0, RPS6KA5, RSPO3, SCN1A, SEC13, SGK1, SH3BP1, SH3GL2, SLC4A2, SLC9A1, SNAP25, SNF8, SNRPG, SPACA7, SPINK4, SRI, ST20-MTHFS, SYT17, TAF10, TARS2, TCF23, TIAM2, TIMP3, TOP1, TTBK2, UBE2J1, VAV2, WIPF2, WNT11, WWC1, XIRP2, XPNPEP3

Column: NIHMS1554664-supplement-Sup_DataSet_6.xlsx-GO_Neuron_ADHD-Unnamed_54
Genes (120): ACTL7B, ADAMTS12, ADCYAP1R1, AP2M1, APOB, APOE, ARL6, BRIP1, C1QTNF7, CACNB2, CACNB3, CACNG2, CAMSAP2, CAV3, CD200, CD40, CDC25B, CFHR2, CHRM5, CNOT4, COL5A1, COL6A1, DAAM2, DEPDC5, DISC1, DLG1, DLL4, DNM1, DSC2, ELL3, EPHA1, FBLL1, FBXL15, FLRT1, FOXJ1, FUT1, GATA3, GEMIN6, GLRA1, GNAO1, GNAQ, HAX1, HIPK3, HTR3E, HYAL1, ID2, ID4, IFNA5, IFT25, INTS3, ITIH5, JPH3, KAZALD1, KCNK16, LGALS1, LGR4, LIN7B, LPAR6, LUC7L3, MAP2, MAPK1, MBTPS1, MGMT, MMP24, MOCS2, MTA1, MTOR, MUL1, MYH9, MYO1C, NCOA5, NEK3, NEK6, NFATC2, NMD3, NOP53, NR1D1, NUDT16, NUMB, OLFM1, OPN5, OR5H2, OSR1, PDE4D, PDE6G, PITX3, PLB1, PMP22, PSEN1, PTP4A1, RGS10, SARAF, SEMA3A, SERPINA4, SGK2, SHC3, SI, SLFN11, SNX16, SRPK1, SUV39H2, SYT11, TADA3, TAF1C, TBX18, TBX20, TGFA, TGFBR2, TOR1AIP2, TPX2, TRPM4, TUBB1, TUBGCP3, UBE2I, USP8, VPS28, WNT5A, WTAP, YES1, ZDHHC7

Column: NIHMS1554664-supplement-Sup_DataSet_6.xlsx-GO_Neuron_ADHD-Unnamed_55
Genes (116): ABHD17C, ABL1, ACKR3, ACTG1, ADD3, AKT1, AKTIP, ARAP1, ARHGEF2, ARPC5, ASIC2, BABAM1, BRSK2, CCKAR, CDK5, COL6A3, CSNK1A1, CSNK2A1, CYLD, DAAM1, DAB2, DDX17, DIAPH3, DKK1, DLG1, DOT1L, DSG3, EDEM1, EFTUD2, EXOC1, FCN1, GATA5, GNAS, GNG12, GNGT1, GNPDA1, GRK4, GRK7, GSDMD, HAX1, HES1, HEYL, HIP1R, HRAS, HSPB7, IFNA16, IFNA6, IL1B, INO80C, IRF3, KCNC2, KCNMB3, KIF9, KLF10, KLHL22, LAMA5, LTBR, MEF2C, MORF4L1, MPPE1, MTG2, MYL4, NAA16, NCBP2, NKX6-2, OR10H1, OR5D16, PAK1, PAPLN, PCM1, PDE2A, PI3, PIN1, PPM1N, PPP1CB, PSEN1, PTGDR, RAB11A, RARB, RB1, RNF13, RNF31, RPL8, RPRD1B, SGIP1, SGSM3, SH3GL2, SIRAL1, SLC17A7, SLC18A2, SLC34A1, SLC6A1, SLC8A1, SLC9B1, SMC3, SNAP23, SNUPN, SNX3, SRP19, STK4, SYT4, TAOK2, TCF7, TRIOBP, TSKS, UBASH3B, UBE2J1, UNC119, VCPIP1, VLDLR, VMA22, WDPCP, WNT2B, WNT3, XDH, ZC3H8

Column: NIHMS1554664-supplement-Sup_DataSet_6.xlsx-GO_Neuron_ADHD-Unnamed_56
Genes (115): ACKR2, ADNP, AHCYL1, ANXA13, ARFRP1, ARPC2, ARRDC3, BAIAP2L2, CATSPER2, CBARP, CDH8, COL1A2, CRIPT, CSNK2A1, CSRNP1, CXXC1, DDX42, DNM1L, DOCK7, DRD2, DSC3, DYNLL1, E2F1, EDN1, EIF3A, EPS15, ERCC2, EZR, FERMT1, FGFR1, FRG1, FRMD4B, FZD10, FZD7, GAL3ST3, GALNT3, GNAQ, GNAT1, GOLGA7B, GRIK5, GRM7, HACE1, HOXC9, IFNK, INA, KALRN, KAT5, KCND3, KCTD13, KIF22, KSR1, LAMA5, LGALS3BP, LRRC4, MALT1, MASTL, MATN3, MEF2C, MKKS, MMP9, MST1R, MVB12B, MYC, MYL5, NCOR2, NFATC1, NKD2, NOTCH1, NPHP3, OGG1, OPN1SW, OR5L2, P2RX2, PACSIN2, PDGFB, PHOX2B, PITX2, POFUT3, POLR2D, POLR2I, PPP1R16B, PPP2R1A, PRDM5, PTPRC, RAN, RANGAP1, RAPGEF2, RFFL, RILP, RPL29, RUVBL1, S100A1, SAMSN1, SLC26A3, SLC37A2, SLC41A1, SLPI, SOX5, SRC, SRSF12, SYT6, TICAM1, TIMM29, TMED3, TOP3B, TRIM46, TSSK1B, TTN, TUBGCP6, UNC45A, VAMP5, WDFY1, WNT2B, WNT3, ZACN

Column: NIHMS1554664-supplement-Sup_DataSet_6.xlsx-GO_Neuron_ADHD-Unnamed_57
Genes (118): ABCC6, ABHD13, ACTR5, ADAR, AGL, ANK3, APOE, ARTN, ASAP3, ATG16L1, ATOX1, ATP6V1F, BAG4, CATSPER1, CCAR2, CDC25B, CDK6, CEACAM1, CENPA, CER1, CHRNB2, CITED2, CNKSR1, CNTNAP2, CPPED1, CRK, CSRP3, CTHRC1, DAGLA, DHX15, DMC1, DNM2, DPM2, EGFR, EMILIN2, EPAS1, FSD1, FUT2, FYB1, GPM6A, GPR21, GYPC, H3-3B, HDAC2, HDAC5, HOOK3, HOXB6, HSP90AB1, HYAL1, IQGAP1, KIF16B, KIF18A, LAT2, LNPEP, LRP2, MAPDA, MAPK3, MMP24, MTOR, MYBPHL, MYCN, MYH9, MYL7, MYO1C, NAF1, NKX6-2, NRXN2, NUP35, OCIAD1, OR5K3, P2RX5, PCDH15, PDGFB, PDGFRA, PIK3CA, PITX2, POLR1F, PPARGC1A, PRMT7, R3HDML, RASL12, RBFOX2, RBPMS, RERE, RIN3, ROR2, RRAGA, RSRC1, S1PR3, SAMHD1, SASH1, SEC14L1, SLC26A6, SLC9A5, SLX4, SMN2, SNTA1, SORBS1, SPINK1, STX11, TADA2B, TBK1, TIA1, TRIM28, TRPC6, TRPV3, TTBK2, TULP2, TULP3, VAX1, VTN, WDR4, WFDC3, WNT5A, WNT9B, ZDHHC5, ZFPM2, ZGPAT

Column: NIHMS1554664-supplement-Sup_DataSet_6.xlsx-GO_Neuron_ADHD-Unnamed_58
Genes (112): A3GALT2, ADRB2, AHI1, AIPL1, ANGPT4, APC2, APOA4, ARHGAP5, ARHGEF2, ARID5B, ATP6V1E1, BAG3, BAX, BICD1, BIRC5, BMAL1, BRAF, CCNB1IP1, CDC34, CELF3, CEP41, CEP85, CHERP, CHRNB2, CRIM1, CSPG5, CTSZ, CYLD, DDX25, DERL1, DOCK9, DRD3, DUSP22, DVL3, DYNLL2, EEF2K, EFNA1, ENAM, EXOC4, EYA1, EZH2, EZR, FARS2, FOLR1, FZR1, GNAT3, GNGT1, GPR52, GRIN1, HEY1, HOXA9, ITGB1, ITGB5, JDP2, KCNA6, KCNE3, KCNK1, KCNK10, KCNN2, KDM5B, KIF25, KLHL42, KMT2B, LBP, LCK, LDLRAP1, LETM1, LIN7A, MAPT, MBL2, MEN1, MFN1, MLC1, MPDZ, MYBPHL, MYOM1, NAA20, NIPBL, NME8, NRP1, OR4E2, PCDH10, PEA15, PEX14, PKN1, PLCG2, PLEKHA4, PRKAG1, PRKCD, PROCR, PTBP2, RAB11A, RASL12, RFTN2, RIMS1, RPS2, SALL1, SERPINB6, SETDB1, SGCD, SNX4, SRC, STIM1, STXBP1, TBX3, TBXT, TMBIM6, UNC13A, VAX2, WIPI2, ZBTB16, ZPR1

Column: NIHMS1554664-supplement-Sup_DataSet_6.xlsx-GO_Neuron_ADHD-Unnamed_59
Genes (116): ADCY1, APOB, APOC3, ARAP1, ARFGAP1, ARHGAP28, AURKA, BABAM1, BIRC7, BRAP, C1QL3, C3, CCN2, CD109, CD247, CD36, CDKN2A, CHRAC1, CHRNA10, CLSTN3, CORT, COTL1, CPEB3, CRYZ, CUX2, DOCK7, EDN1, EHD4, EPB41, FBXL15, FERMT1, FLT1, FTL, GABRB1, GAS6, GPHN, GPR17, GPX1, GRHL2, GSDME, HSP90AB1, HSPA8, HSPD1, IGFBP2, IKBKB, IL6R, IRAK3, ITGA1, JSRP1, KCNA2, LHX2, LIF, LILRB2, MAPK1, MATN2, MBD2, MCRS1, MDM2, MMP9, MYC, MYH2, MYH4, NIPA1, NKX2-1, NOS3, NOX4, NPEPPS, NUDC, OPN1SW, OR5H1, P2RX3, P2RY11, PDE1A, PIKFYVE, PLCB1, POU4F2, PROX1, PSEN1, PSMB6, PTK2, PTPRE, RAB11A, REC8, RFX4, RIPK2, RTEL1, RUVBL2, SASH1, SCN2A, SEC24C, SENP3, SMPDL3B, SNW1, SOX6, SPIDR, SPPL2A, STX8, TLX3, TP53, TRIOBP, TUBA3E, TUBG1, U2AF1L4, UNC13C, USP19, UTRN, VDAC2, WASF2, WNT3A, WNT4, WNT5A, YAP1, ZC3H12A, ZDHHC1, ZDHHC17, ZIC1

Column: NIHMS1554664-supplement-Sup_DataSet_6.xlsx-GO_Neuron_ADHD-Unnamed_60
Genes (110): ADAP1, ARHGEF7, ASF1B, ASIC2, ATF6, AVP, AXIN1, BAX, BCAN, BIRC5, CCT2, CDH24, CDHR5, CDK5, CDK6, CGN, CHMP6, CLOCK, CNGB3, CORO1C, CSNK2A1, CSRP3, DDX5, DEDD, DICER1, EHD4, EML2, EPHA4, ESYT1, FBXO7, FCN1, FGF23, FGFR4, FRS2, FZD2, GDPD5, GMIP, GNA11, GNAO1, GPR35, HAUS4, HDAC1, HEG1, HRH3, IKBKB, IL10, INPP5K, IQSEC1, KCNA1, KIF14, KIT, LRRC4B, LRRK2, MAGOHB, MAPK14, MAPK3, MDFI, MICALL2, MYC, NCOA1, NDC80, NEU2, NKX2-1, NME6, OR5K2, PIK3R1, PLPP4, PMAIP1, POFUT4, POU3F2, POU4F1, PPP1R9A, PPP2CB, PREPL, PRKD1, PRPF19, PSEN1, PTPRN2, RAD51C, RBBP4, RHOV, SAAL1, SAG, SCN7A, SDC2, SH3BP1, SIN3A, SIRT3, SIX3, SLC6A2, SLN, SNIP1, SORBS2, SPG21, STK11, SULF1, SUPT3H, SVIP, TBX20, TNFSF14, TOP2A, TRAF3, TRAK2, TTBK2, U2SURP, VANGL2, VAV2, VWF, WNT7A, ZDHHC12

Column: NIHMS1554664-supplement-Sup_DataSet_6.xlsx-GO_Neuron_ADHD-Unnamed_61
Genes (108): ACTC1, AGTR1, AIPL1, AKT1, ARHGAP18, ATP2A2, AXIN1, CACNA1A, CADPS2, CASP7, CATSPER2, CD207, CD209, CDH11, CDK5, CDK5RAP3, CELF3, CHMP4B, CLASP2, CRYGD, CSNK2A1, CST8, CYLC2, DAB2IP, DCTN5, DGKI, DIPK2A, DRD1, DYNLL1, EPHB2, FGF2, FITM1, FLT1, FOXO3, FXYD6, FZD1, GAK, GATA4, GHR, GRID2, HAPLN2, HIKESHI, HRAS, HTT, IGFBP7, ISL2, ITGB1BP1, KAT2A, KCNA1, KCNE1, KCNMB3, KLF1, KPNA4, LEF1, LSM6, LYPLAL1, MACROD2, MAD2L2, MAEA, MEF2C, MGP, MPP2, MT3, NCALD, NCKIPSD, NFKBIA, NKX2-1, NPRL3, NR1D2, NTSR1, OPRM1, OR5K1, PGAP3, PLCE1, PLN, PPP1CA, PPP1R37, PRDM12, PRPF40B, PSENEN, PTK2B, PTPRA, RAB2A, RAN, RBM15, RBX1, RFTN1, RGS1, RHOV, SCARA3, SDC1, SHC1, SLAMF1, SNX5, SNX8, SRF, STK3, STK33, TEKT2, TLR3, TRIOBP, TUBGCP3, UNC119, UPK3A, WDFY1, WDR5, WNT11, YWHAZ

Column: NIHMS1554664-supplement-Sup_DataSet_6.xlsx-GO_Neuron_ADHD-Unnamed_62
Genes (107): ACTL6A, ADAR, APOD, ARPC4, CAMK2D, CCNA2, CDH13, CFAP61, CHI3L1, CHRNA10, COL12A1, COL3A1, COPG1, CST9L, DAB2IP, DERL1, DMPK, DPY30, DPYSL2, DRGX, EDEM3, EGFR, ENO2, ENPEP, EPB41, ERCC2, ESM1, ESR1, FGF1, FKBP1A, FOXC2, FXYD2, GABRA4, GPR88, GPSM2, HDAC5, HNRNPK, HRC, HSPA9, ICAM1, IL6R, IMPDH2, JPH3, KCNC2, KCND3, KIF20A, KL, KLHL12, KLHL14, LAT2, LEF1, LRP4, LRRCC1, LRRK2, MAGOHB, MAPK3, MLC1, MUL1, NEUROD4, NFATC4, NKAIN4, NOS1, NR2E1, OR5H14, PACSIN2, PAX5, PEX26, PKDREJ, PKIG, PLEC, PLEKHA1, PLXDC1, PPP1R9A, PRICKLE2, PRND, PSMF1, PTPRC, RAB14, RAB2A, RANGAP1, RAP1A, RBM4B, RBPJ, RTN1, SACK1D, SBDS, SKI, SMAD4, SPAG1, SYK, SYTL1, TERT, TFPT, TMED2, TNFSF11, TRIM5, TSC2, UBE2I, VSX2, WASL, WNT4, XPO1, YES1, YWHAE, ZBTB16, ZDHHC3, ZIC1

Column: NIHMS1554664-supplement-Sup_DataSet_6.xlsx-GO_Neuron_ADHD-Unnamed_63
Genes (105): ADGRB3, ANAPC15, ANKRD17, ANO1, AP2A1, APC, ARB2A, ARPC1A, AVP, BASP1, BAX, BMP7, BTRC, CALR, CAV3, CCR5, CDK5R1, CDX1, CELSR2, CEMIP, CEP57, CGAS, COL4A3, CST3, CSTL1, DLX5, DZIP1, ETV6, FBXO2, FOXO3, FSCN3, FXYD7, G6PC3, GATA4, GBF1, GDF7, GDPD5, GIMAP7, GRIN1, HCN4, HOOK2, HTR3A, IFT25, IQCF1, IQGAP1, ITGA6, ITPK1, KCNMB1, KIF25, LAMA4, LATS1, LMOD1, LUZP1, METTL3, MYC, MYH9, NACC2, NLRC4, NR1D2, NR4A1, OPRM1, OR14A2, P2RX3, P2RX7, PHOX2B, PIBF1, PIGX, PIK3R4, POM121, POSTN, PRP4K, PSMA3, PTK2B, RAB3D, RANBP2, RASA1, RIOK3, RNF31, RPRD2, RPS16, RYK, SAG, SFMBT2, SH3GLB2, SLC12A7, SLC26A3, SLC9A1, SNAPIN, SNUPN, SORL1, SPAG1, SPTBN4, SRF, SUPT6H, TAL1, TBC1D17, TGFBI, TUBGCP6, UCHL1, ULK4, VRK3, WDR82, WLS, WNT1, WNT9B

Column: NIHMS1554664-supplement-Sup_DataSet_6.xlsx-GO_Neuron_ADHD-Unnamed_64
Genes (106): ABCA1, ABLIM3, ACTR3C, AHI1, APOBEC1, ASCL1, BCHE, BUD31, CATSPERD, CAV2, CCND1, CDK4, CDK5R2, CENPT, CEP170B, CFL2, CHMP2B, CHMP4A, CNOT12, COL19A1, COL22A1, COL4A2, COPS5, CST11, CST4, DDX21, DHRS3, DHRS7C, DLD, DOCK10, DRAXIN, ELP6, ERBB4, ERBIN, FBXO6, GPS2, GPX1, GRIN1, GTPBP10, GUCY2D, HIF1A, ICAM1, IGF2R, IGFBP6, IL23R, ING1, INVS, IPO4, KAT2B, KCNA2, KRT84, LEO1, LIN7A, LYN, MAVS, MDK, MMP2, MTA2, MYO1B, NECTIN4, NOTCH1, NR5A1, NRG1, OR5M10, OXT, PCDHB5, PDE10A, PHLDB2, PIGK, PNN, PPP1R1B, PPP6R1, PPWD1, PRDM12, PRKD2, RAB29, RAB3D, RAE1, RASAL3, RDH10, RGS17, RIPK2, RNF31, ROBO1, RUNX2, SCRIB, SF1, SH3PXD2A, SHH, SLC24A4, SLC25A22, SLC52A3, SLC8A1, SLC8B1, SMAD4, SMO, SNAP47, SRR, TBC1D24, TCF15, TIAM2, TMBIM6, TYRO3, VIRMA, VMA12, WNT5A

Column: NIHMS1554664-supplement-Sup_DataSet_6.xlsx-GO_Neuron_ADHD-Unnamed_65
Genes (105): ABR, AICDA, ANGPT1, ANK3, APP, ARF1, ARPC5, ATG13, ATOH7, ATP1B1, BCL2L2-PABPN1, BCL7B, BRK1, CATSPER1, CAV1, CCR7, CD59, CDH18, CDKN2A, CEP164, CEP350, CHRM1, CMA1, COL24A1, CRB2, CTCF, CTNNA3, DACT1, DBNL, ELL3, EPB41L5, EPPIN, EZR, FOXO1, FZD2, G2E3, GABRR2, GHR, GIMAP2, GNAS, GRHL2, GTF2F1, GTPBP10, HES1, IFT122, IRAK2, IRAK3, JAG1, KCNG2, KLF5, KLHL22, KLHL3, KPNA5, LAMC1, LRAT, LSM6, LTBP3, MAPK8IP1, MAST1, METTL3, NBN, NDNF, NFKBIA, NME9, NOS1, NT5C1A, OR5M1, PAK1, PCDHB15, PDCD6, PDE6A, PFN1, PIGO, PKDCC, PKDREJ, PRKAR2A, PROCR, PTPN11, PZP, RAF1, RPGRIP1, SAP18, SF3B6, SFRP5, SHANK2, SIX3, SLC2A8, SMURF1, SNUPN, SPARC, SRL, SYDE1, TAF4B, TBC1D2, TGFBR2, TIMELESS, TMCO1, TSC1, TTBK2, URI1, VAMP8, WFDC2, YWHAB, ZFPM2, ZNHIT1

Column: NIHMS1554664-supplement-Sup_DataSet_6.xlsx-GO_Neuron_ADHD-Unnamed_66
Genes (101): ACVR1, ADGRB1, AKT1, ANKRD27, ANO1, ARPC2, ASF1A, ATG4B, ATP6V1G1, ATP8A2, CCR1, CD40, CHMP4A, CLP1, COL8A2, CORO2A, CRK, CTBS, DAB1, DLG5, DLL4, DMRTA2, DNAL4, DYRK1A, EPHB3, EZH2, EZR, FERMT1, FLRT3, FOXM1, GIMAP2, GJA8, GNAT1, GRIN2C, GSK3A, HCN3, HECTD1, HEG1, HSP90AB1, IL10, INTS1, INTU, KCND2, KCNIP1, KDM2B, LEF1, LMOD2, LRRK2, LRRTM1, MAP1S, MAPK3, MSX1, MYH7, NALCN, NOTCH1, ODF2, OPRM1, OR5M11, PAK1, PDK1, PDLIM1, PEX10, PHF12, PKN1, PRKAA1, PTPN22, RAB14, RAP1B, RNF8, SDK1, SEH1L, SF3B1, SIN3A, SLC12A7, SLC7A5, SLC9A1, SMAD3, SPG21, SPINT3, STK3, STOX1, STYX, SYDE2, SYT2, TCF7L2, TEX261, THBS1, THBS4, TIMM22, TIMM50, TNN, TRDN, TRMT61A, TWF1, UBE2I, UMODL1, URGCP, UTS2R, VASN, WFIKKN1, WNT11

Column: NIHMS1554664-supplement-Sup_DataSet_6.xlsx-GO_Neuron_ADHD-Unnamed_67
Genes (102): ABL1, ADA, ALDOB, AP2A2, ARF1, ARIH2, AXIN1, CAMSAP1, CAP2, CAV3, CD209, CDC42EP2, CDHR1, CDK6, CEMIP, CHMP5, COL6A5, DAB2IP, DNTT, DRD1, EGR1, EMILIN1, EPPIN, ERBB4, ERRFI1, FGF12, FLRT1, FMOD, FN1, FOXJ1, FOXN4, GIT1, GJA3, GREM1, GUCY2D, HM13, HMGA2, IL22RA2, INPP5K, INSR, IRS1, ITGA4, IVNS1ABP, IZUMO1, JAG1, KCNK4, KIF16B, KIF1A, KIRREL3, KNG1, LNPK, MCOLN1, MMP2, MSTN, NCK1, NCKIPSD, NRP1, OR8G5, OTX1, PDE6B, PEX14, PEX19, PFN1, PIK3R2, PPP1CC, PRPF8, PRSS12, PTAFR, PYGO2, RAB11A, RAB5A, RFFL, RHEB, RSAD2, RYR1, S1PR1, SFRP2, SHANK1, SKI, SLC3A2, SNAPC3, SNRPD1, SOX11, SPTA1, SUV39H2, TBP, TBX20, TEKT2, TGFB1, TGFB2, TJP1, TNFRSF10A, TPD52L1, TTLL1, UCP1, UNC5CL, URGCP, VEGFA, VIL1, WASHC3, WNT9B, ZDHHC16

Column: NIHMS1554664-supplement-Sup_DataSet_6.xlsx-GO_Neuron_ADHD-Unnamed_68
Genes (101): ADA, AFDN, ANXA10, ARHGEF7, ATP2A1, BCAS2, C1QB, CARD11, CDC23, CDH9, CEP72, CHMP1B, CLIP1, CLRN1, CNOT6, COL7A1, CPLX2, CXCR4, DAND5, DCLK1, DDAH1, DDX23, DLG5, DLX2, DNM1, DRD5, EEF2K, ELK4, EPB42, EPHA10, ESAM, FGFRL1, FRAS1, FZD3, GAS6, GATA2, GATA3, GDNF, GNAI2, GNAS, GNAT2, GTF2A1, IGF1R, IL31RA, ITGA2, ITPKA, JPH1, KDM3A, KIF14, KIF20A, KLHL2, KMT2D, LRP5, LURAP1, MAP1B, MAP1LC3A, MAP2K1, MAPK1, MYO9B, NEK1, NIN, NLRC4, NOTCH1, NT5C3A, OIP5, OPN4, OR13A1, OSR1, PDE1A, PDE6A, PEX13, PFN1, PIGG, PIH1D1, PLCB1, PRKAG2, PTGS1, PTPRO, PTPRS, PUM1, RAP2A, RHBDD1, RHEB, RIT2, RPL11, RPL29, RPLP2, SFN, SGCZ, SHH, SIPA1L3, SMARCC2, SPINK2, TBX5, TF, TGFBR2, TMED2, TMEM131L, TPCN1, USP14, WFIKKN2

Column: NIHMS1554664-supplement-Sup_DataSet_6.xlsx-GO_Neuron_ADHD-Unnamed_69
Genes (99): ACTG1, AKT1, ANGPT1, ANO3, AQP9, ASPH, ATP8A2, BBS9, BICC1, C1QA, CBX1, CCND2, CCR7, CDK5, CEACAM5, CHRD, CIPC, CLCN1, CPEB4, CSNK1G2, CSPG5, DAB2, DGKI, DNM1, DSP, E2F6, ELOC, ERCC2, ESR1, FBN2, FBXL19, FGFBP3, FLOT2, FLT1, FN1, FRMD3, FZR1, GAS6, GREM1, GTPBP4, KCNA7, KIF3A, KIRREL3, KLHL5, LAT2, LRIT1, LRP1, MACROH2A1, MAP1B, MAPK8, METTL3, MOB4, NFE2L2, NOTCH1, NUP35, P2RX2, PDE1B, PINK1, PNP, PPP2R1A, PTHLH, PTPRF, RANBP1, RAPGEF2, RASA4, ROR2, RSRC1, SERPINF1, SKP1, SLC20A1, SLC8A3, SMAD1, SMAD7, SOX1, TAB1, TACR3, TCF12, THBS4, TIPARP, TPCN1, TTF2, TUBA1A, TUBGCP4, UBQLN1, UCN, UNCX, VAX1, VAX2, WFDC1, WHRN, WNT4, YES1, YWHAE, YWHAZ, ZDHHC14, ZFP36, ZFPM1, ZNF365, ZPBP2

Column: NIHMS1554664-supplement-Sup_DataSet_6.xlsx-GO_Neuron_ADHD-Unnamed_70
Genes (100): ABR, ADAP1, AKAP8, ATP6V1C2, AXIN1, C1QTNF1, CAB39, CATSPER4, CAV1, CCAR2, CCNG1, CHRNA1, COL2A1, COL4A1, DLL4, DNAJB12, DOC2A, DRD2, EFHC1, EFNA5, EP300, ERG, EZH2, FABP7, FZD2, GAS6, GBX1, GJA10, GNA11, GRB2, GTPBP4, HAND2, HAVCR2, HNRNPK, HSPA8, HYAL3, IFNB1, JAK2, JPH4, KAT2B, KCNC2, KLHL12, LSM1, LTBP3, MACROH2A1, MAPK12, MAPK3, MARCHF2, MOB4, MPZL2, MTPAP, MYH8, NEK6, NES, NINL, OPA1, OPN5, PANX1, PDE6B, PFDN5, PLN, POU4F3, PRKCD, PRKCE, PRKD1, PRPF3, PTN, RAB38, RAMAC, RNF31, ROCK2, RORB, RPS6KB1, SCN1A, SIX2, SMARCD2, SMUG1, SNAPIN, SNX15, SPINK5, STC1, STRN, TACR1, TBC1D10A, TCAP, TNFRSF10A, TNR, TP53, TRAF2, TRUB1, TUBA1C, UBR5, UPK1A, VANGL2, WLS, WNT9B, ZDHHC17, ZDHHC21, ZNF365, ZW10

Column: NIHMS1554664-supplement-Sup_DataSet_6.xlsx-GO_Neuron_ADHD-Unnamed_71
Genes (98): ACTC1, ADIPOQ, ADRA2A, AHSG, APRT, AURKC, BCAR3, BSPH1, CAMK2D, CATSPER4, CCND1, CCR4, CD36, CDC34, CDH22, CEP57, CEP70, CITED2, CLSTN3, CNR2, CORO1C, CTBP1, DNM1L, DOCK2, DYDC1, EPHB4, FXR1, GAPVD1, GBX1, GNAT2, GRK2, HMGA2, HOXA3, HPN, IFT74, IHH, KALRN, KAT2A, KCNC1, KCTD13, KMT2A, KPNA4, KRT19, LAMB1, LMO4, LPXN, LRP1, LUM, MAPKAP1, MLLT3, NDRG1, NGF, NKX2-5, NPHS1, NR3C1, NRP2, NUMB, OPA3, OSBP, P2RX7, PAX5, PCSK5, PDE12, PHOX2A, PIH1D1, PLCL1, POC1B, POLR2L, PPP1CB, PRG4, PRKAG2, PTBP2, PTN, PTPN11, PTPRZ1, RPS6KA5, RYR2, S100A13, SDC4, SEPTIN4, SERPINE2, SH3BP1, SHH, SLC22A17, STAMBP, STRN, STUB1, STX3, TM7SF2, TNFRSF19, TPT1, TRAK2, TTBK1, TUBB1, TYRO3, URM1, VASN, ZDHHC22

Column: NIHMS1554664-supplement-Sup_DataSet_6.xlsx-GO_Neuron_ADHD-Unnamed_72
Genes (98): ABCB9, ADARB1, AGFG2, ALMS1, ANO3, AP2A1, APOA5, ARPC3, BBS4, BRAF, CATSPERG, CAV1, CBL, CCNE1, CHRD, CHRM1, CNTN2, CSN2, CX3CR1, DEPDC5, DHX36, DLD, DRGX, DSTYK, EML2, EZR, FBLN5, FOXH1, FXN, GADD45G, GBA1, GOLGA2, GTF2H1, HDAC1, HOXB8, IGF1R, IGF2R, IGSF22, ITGB1, KCNK6, KLHL22, KRT15, LCK, LIN7B, MAP3K12, MAP3K7, MAPT, MINPP1, MORC1, MYH11, NAGK, NEK3, NFKBIA, NID1, NME1, NMT1, NOG, NOLC1, NPS, NR4A3, NRP2, NSFL1C, OPRD1, OSR2, OTOL1, PHF12, PIK3R1, POLR2A, POP5, PTEN, RAB17, RAPGEF1, RELA, RNF40, RYR3, SCN8A, SGTA, SIPA1L3, SLC6A9, SMC4, SNPH, SOX5, SOX9, SPRY1, STOM, SYF2, TBX19, TCF7L2, TRMT61B, TRPM7, TSC1, TSPAN13, TUBD1, VANGL2, VEGFC, WNT4, ZBTB7B, ZP3

Column: NIHMS1554664-supplement-Sup_DataSet_6.xlsx-GO_Neuron_ADHD-Unnamed_73
Genes (98): ACTR8, APOA4, APOBEC2, APOD, ARNT, ARRB1, ATP6V0A4, BMP2, BMPR2, CAPN3, CAV3, CBY1, CCDC93, CD40, CD81, CDKN1B, COL18A1, CYB5R3, DAB2, DAGLA, DLGAP3, DRD1, DSCAM, EIF4G1, EZH2, F3, FXYD4, FZD4, G6PC2, GABRB3, GCK, GJA10, GLG1, GPI, GRIN1, HAPLN3, HJV, HNRNPU, HOXB5, HSP90AB1, KATNB1, KCNB1, KCNMB2, KIF3B, KRT9, LAPTM4B, LHPP, MAP3K10, MAP3K20, MBOAT4, MGA, MIIP, MKKS, MPL, MTOR, MYB, MYL2, NKX3-1, NME2, NOS1AP, NTRK3, P2RX7, PBX3, PCDH15, PHIP, PHOX2B, PITX2, POSTN, PPIL2, PPP1R8, PPP2R1A, PRKDC, PSRC1, PTK2B, QARS1, RAB4A, RAP1A, RASD1, RBBP4, RBM11, RPS16, SERPINA5, SERPINE2, SGSM3, SLC39A10, SLIT3, SMAD2, SMAD3, SPRY2, SRC, TANK, TBC1D13, TBK1, TPP1, UNC119, VANGL2, VASN, WNT4

Column: NIHMS1554664-supplement-Sup_DataSet_6.xlsx-GO_Neuron_ADHD-Unnamed_74
Genes (97): ABL1, ANK3, APOC3, APOE, ARAP1, ARHGAP21, ARRB1, CACNA1A, CACNB3, CADM4, CATSPER4, CCBE1, CDH8, CDK5RAP2, CHRM4, CLP1, CTSD, DAB2IP, DLL3, DNAJC6, DPM3, DRG2, FBXO7, FBXW7, FZD2, GAP43, GATAD2B, GDNF, GNAI2, GPS2, GSTM2, GUCA1C, HHIP, HMOX1, HOOK1, HOXB3, IFNW1, IFT27, IGFBP1, IL12A, JAK2, KBTBD8, KDR, KIF26B, KL, KRT20, MAGEL2, MAPK14, MAPRE1, MFGE8, MYLK3, MYO15A, NFS1, NOD1, NOP53, NT5C, OPN1SW, ORC3, PHF19, PKIG, PLK4, POM121, PPARGC1A, PPIL3, PPP1CA, PRKG1, PRRT2, PTBP2, RANGAP1, RAPGEF1, RBM25, RETREG1, RGS4, RGS9, ROBO1, ROBO2, RPS13, RUVBL1, RYR2, SERPINE2, SF3B1, SGPL1, SHOC2, SIPA1L1, SLA2, SLC28A3, SMARCAD1, SMC3, SOCS3, SYF2, SYNJ1, TEX14, TMEM230, TULP1, UBASH3B, UBE2W, WNT3A

Column: NIHMS1554664-supplement-Sup_DataSet_6.xlsx-GO_Neuron_ADHD-Unnamed_75
Genes (95): ABL1, ALOX12B, ANGPT1, APC, APOA1, APP, ASIC2, ATP6V1B2, BASP1, BCL2L14, CALM3, CARD8, CAV2, CAV3, CCL21, CDC20, CDH12, CDKL1, CEP170, CFL1, CHD7, CIITA, CKAP5, COL6A1, COLEC10, CPLANE1, CSNK1D, DENND1A, DLL4, DRD3, EMX1, EOMES, ESRRB, FRMD5, GPI, GPX1, GSX1, HDAC11, HOXB1, IGSF21, IPO4, ITPA, KCNMB2, KLB, KLF15, KLHL41, LATS1, MAP1LC3A, MAPK1, MEN1, MTMR4, MYO18A, MYO1B, NEK2, NFATC2, NMT1, NPS, NRDE2, NRG3, NTRK1, OR56A1, PDGFB, PHACTR1, PI15, PPFIBP1, RAB5C, RAC3, RAD51C, RAPGEF2, RASAL1, RBX1, RIN3, ROPN1B, RPH3A, RPS6KB1, RUNX1, SLC1A1, SNUPN, SOSTDC1, SPINK14, STH, SUZ12, TAF1B, TBC1D12, TBX15, TBX20, TBX6, TIMELESS, TLR4, TOPAZ1, TRPC3, TRPV1, TTK, VASN, ZFYVE27

Column: NIHMS1554664-supplement-Sup_DataSet_6.xlsx-GO_Neuron_ADHD-Unnamed_76
Genes (90): ACE, ACKR4, ACTR3, AMBRA1, AP2A2, APP, ARHGAP1, ARPC4, ARRB1, ATP6V0D2, BMPR2, BNC2, C1QTNF8, CADPS, CAP2, CAV1, CCL2, CENPF, CEP78, CHRM2, CLN6, CNPY3, CNR1, CNTF, COL6A2, CORO1C, CPSF6, CRELD1, CTSG, CXCR6, DDX5, EIF5, EPCAM, FLI1, FOXB1, GAA, GIT1, GORAB, GPD1L, GRIN1, GRK7, HCK, HDAC1, HMOX1, HNRNPA1, IGF2R, KIF12, KPNA5, KPNB1, KPTN, LEF1, MITD1, MPDZ, NFATC1, NIN, NUMA1, OMD, PARP4, PCDH1, PIAS4, PKN1, POMK, PPP1R9B, PRKCE, PRKRA, PTPN22, PTPRQ, RAB35, RND2, SAMD8, SCAI, SCFD1, SHH, SIX2, SLC34A3, SMNDC1, SNAPIN, SPINK9, SRC, TAB1, TAF7, TFPI2, TGFB2, TGFB3, TLN2, TMEM14B, TRIM9, TSLIG1, UCN, ZDHHC20

Column: NIHMS1554664-supplement-Sup_DataSet_6.xlsx-GO_Neuron_ADHD-Unnamed_77
Genes (87): ABRA, AIPL1, AKT1, ARHGAP5, ARPC1A, ARRB2, ASB2, ATP6V1D, BCL2, CACNG1, CAMTA1, CCL2, CD27, CDC20, CDC42BPB, CHD4, CHGA, CRIPT, CUBN, DAB1, DCHS1, DNAJB6, DNLZ, DUSP3, EFTUD2, EIF4EBP2, EP300, EPB41, ERN2, FBN3, FRMD3, GUCA1C, HRAS, IDUA, IRF4, KATNAL1, KIF14, KIF20B, KREMEN2, MADD, NEK11, NPM1, NPTN, PADI2, PCSK5, PDLIM1, PENK, PITX2, POLR2L, POU4F1, PRLHR, PVALB, RACGAP1, RDH10, RECQL5, RGS9, RIGI, RNF125, RNF2, RUVBL1, RYR3, SAP30, SCLT1, SDC4, SFTPA2, SHTN1, SIX3, SLC35B2, SNAP23, SNCA, SNRPE, SNX6, SPAG8, SPRY2, SRC, SYTL3, TACSTD2, TGFBI, TNS2, TULP1, UTRN, WASF1, WBP4, WEE2, WFIKKN2, WHRN, ZDHHC23

Column: NIHMS1554664-supplement-Sup_DataSet_6.xlsx-GO_Neuron_ADHD-Unnamed_78
Genes (89): ACVR2A, APOBEC3A, APOE, ARID1A, ARPC3, BAG1, BARX1, BCAS3, CAMKMT, CCNB1IP1, CD40, CD81, CDK5, CIART, CLSTN2, CLU, CNTRL, DCC, DISC1, DTX3L, EFNA4, EP300, EPS8L2, EXOC7, EZR, FBXW7, GIT1, GLDN, GREM1, HAX1, HNRNPA2B1, HSPG2, IQSEC3, KCNIP2, KCTD13, KCTD17, KIAA0586, KRT2, LEF1, LRRTM2, MAPKAPK3, MEFV, MTOR, MYO3A, MYO7A, MZT2B, NCBP1, NCKIPSD, NFKB1, NHERF1, NIPBL, NRL, OR5T1, PHACTR2, PIGP, PIWIL1, PLCG2, PSTK, PTEN, PTK2B, RAB34, RIOK3, RIPK1, ROR1, RPS6KA5, RUVBL2, SCN3A, SERPINA10, SERPINB7, SERPINE1, SESN3, SLC12A8, SLC8A3, SMAD2, SNX3, SOX11, SPESP1, SPPL3, STING1, STMN1, SUDS3, TAOK3, TBC1D9, TBX2, TBX20, TCAP, TIMM22, TRPC3, YWHAE

Column: NIHMS1554664-supplement-Sup_DataSet_6.xlsx-GO_Neuron_ADHD-Unnamed_79
Genes (88): A1BG, ABL1, ACOD1, ACVR1, ADCY5, AMFR, APOBEC3F, ARFGAP1, ARHGAP1, ARL6, ASF1A, BDKRB1, BIRC7, C1QL4, C5, CHADL, CHMP1A, CIB1, CNOT9, DAAM1, DMAP1, EFNA4-EFNA3, EGF, EHD1, FAT3, FRS3, FURIN, GREM1, HEY1, HIF1A, HMGB2, HOXA7, HPCA, IFNE, IL20RB, IL23A, IST1, MCRS1, MDFIC, MTCL2, MTOR, MYBPHL, MYH3, NCAPG, NFKBIA, NKX3-1, NPHP4, NSL1, NUMA1, OLIG3, OPRM1, PACRG, PCDHB8, PEX26, PFN1, PLCB1, PLXNB2, POC5, PPT1, PRKCD, PRKRA, PTK2B, PTPRQ, RANGRF, RAPGEF2, RPGRIP1L, SAPCD2, SCN1A, SLC5A10, SMU1, SNX27, SOX11, SOX9, SPRED1, TBC1D19, TINAGL1, TLR2, TNP1, TPBG, TRIM6, TRPV6, TUBB8B, UBE2R2, UNC13D, USP19, VPS4B, ZBTB7B, ZDHHC17

Column: NIHMS1554664-supplement-Sup_DataSet_6.xlsx-GO_Neuron_ADHD-Unnamed_80
Genes (86): AMBP, ANAPC15, ANKRD6, AOC2, ARHGEF7, ARRB2, ASCL1, CDK5, CECR2, CEP128, CETN3, CHRNA2, CIT, CTSZ, DCHS1, DDX39A, DDX60, DPT, DPYSL2, DRD1, DUT, EMID1, EPS8L2, ERLIN1, ESRRB, FGFBP1, FMOD, FOLR1, FOXH1, FOXO1, FZD4, GAS6, GATA2, GBX2, GDNF, GPN3, GSC, H1-10, HOXA7, HOXC13, IFIT1, IGDCC3, LYN, MAGI2, MAPK3, MRTFA, MSC, NDNF, NOC4L, NOL3, NOLC1, PAM16, PCDHB10, PDLIM4, PGAP1, PHB1, PPARD, PPARGC1A, PPP6R3, PRKAG3, PTCH1, PTK7, RAB11A, RAPGEF2, RNF24, SCRG1, SDK1, SERINC1, SIX4, SLA2, SLC24A2, SLC37A1, SLC8A3, SNCA, SPTBN2, STAG1, STX3, TNNC1, TRPM8, TSKS, TUBGCP4, UBE2B, WDPCP, WDR5, WNT5A, YWHAE

Column: NIHMS1554664-supplement-Sup_DataSet_6.xlsx-GO_Neuron_ADHD-Unnamed_81
Genes (86): A2M, ACTR3, AOC3, AP2A1, APP, ATG7, ATP6V1G3, BCDIN3D, BDKRB1, BECN1, CAMKMT, CCL22, CDC23, CHRM5, CIBAR2, COL4A1, COL4A3, CSK, CSPP1, CUL2, DACT1, DCHS1, DDX51, DECR2, DES, DYNLT1, ELMOD1, EMC10, FNTA, FOXE1, GDNF, GPR35, GRIN1, GRIN2B, GSX2, GUCY2D, HDAC2, HHIP, HIF1A, HPCA, HSPA8, KIF14, LRIG2, LRP4, LRPPRC, MAP3K7, MAPK1, MAPT, MASTL, MBD4, MST1, NFATC2, NTSR1, OMD, P2RX3, PCDH7, PDE1B, PDGFRB, PDPK1, PHF19, PRRT2, PTK2B, PTPMT1, PTTG1IP, RERGL, RGR, RNF125, SASH1, SHTN1, SLC11A2, SLC34A2, SLC39A5, SNRPD2, SNX4, SPOCK2, STK25, SULF1, SYBU, TAL1, TBP, TRIP11, TTBK1, TTC21B, TTK, TUFT1, TWIST1

Column: NIHMS1554664-supplement-Sup_DataSet_6.xlsx-GO_Neuron_ADHD-Unnamed_82
Genes (83): ADGRG1, AGRN, AHSG, AKTIP, APC, ARRB2, AVP, CASC3, CCL17, CCND2, CCSAP, CD34, CD40, CHRNA2, CLIC4, CNNM4, COL14A1, COL8A1, CPLX1, CTSH, CYP27B1, EDAR, EGFR, FER, FOXS1, GREM1, GREM2, HCK, HIRA, HOXC10, IFNA10, IFT52, ING2, KCNA1, KHDRBS1, KIF11, KREMEN2, LOXL1, LPXN, LRP1, LRRC4C, MAPK14, MAPT, MCPH1, MIB1, MTHFD1, NCAN, NRDE2, PDE6A, PIGN, PIN1, PRKAR2A, PRKD1, PRKD3, PTPN5, RAB5B, RASAL1, RBBP4, ROBO1, RP1, RUNX2, SCN1A, SHTN1, SMURF1, SNRPB, SPATA13, SPTBN1, SRC, SRF, SSPN, STX1B, SUFU, SYVN1, TARBP2, TENT4A, TERT, THBS1, TMC2, TSHZ1, TUBB6, UMOD, WNT1, ZNF335

Column: NIHMS1554664-supplement-Sup_DataSet_6.xlsx-GO_Neuron_ADHD-Unnamed_83
Genes (82): ACTR3, ADAT2, ADCYAP1, ADGRL3, ALX1, ANKRD6, APOE, ARHGDIB, ARL3, ATP8A2, AXIN1, BCL10, BMP4, BRD8, CBL, CCDC88A, CCR3, CDK18, CEP89, CIT, CNOT2, COL25A1, DAGLB, DBNL, DNMT3A, ELOVL7, FGF5, GIPC1, GPAA1, GSN, HAPLN1, HIGD1A, IK, IRX2, LIN28B, LLGL1, LRRK2, MGAT1, MGRN1, MTOR, NCOA6, NDRG1, NKX3-1, NLGN1, NRXN1, NTSR1, OPRM1, PCDH15, PID1, PRKD1, PROKR2, PSKH2, RAB35, REL, RIPK2, RNF125, RPS26, SAXO1, SCNN1A, SCNN1D, SDHAF2, SENP5, SIN3A, SIX2, SLC12A5, SMAGP, SNAP29, SNCA, SNRPB2, SOX1, SOX21, SPEF1, STING1, TICAM1, TNS2, TRIM37, TRIOBP, TRIP11, TRPM8, TUBAL3, VEGFA, YWHAE
